Gene lists read by software from the paper's tables and supplementary files (Rummagene). Names were converted to human gene symbols, whatever the organism studied; row order is not kept.

Genes (511): AANAT, ABCB4, ABCC2, ABCG1, ABLIM2, ACADL, ACKR3, ACSS3, ACTL8, ACTN2, ADAMTS10, ADAMTSL3, ADCYAP1, ADGRG6, ADGRL3, ADORA1, AEBP1, AHNAK2, AKR1C1, AKR1C2, AKR1C3, ALDH1A2, AMBN, AMPD3, AMZ1, ANGPTL2, ANKRD1, ANKUB1, ANXA1, AP3B2, APCDD1, APLF, APOBEC3D, ARHGAP22, ARHGAP23, ARHGAP29, ARHGAP36, ARHGAP4, ARHGEF28, ARHGEF5, ARID3C, ARL11, ARSI, ASCL1, ASTN1, ATP8B1, B3GAT1, B4GALNT2, BACH2, BCL2L14, BDNF, BEX2, BMP2, BOK, BTBD17, BTN3A3, C14orf39, C1QTNF2, C1orf54, C2CD4A, C3, C5AR1, CA7, CA8, CABYR, CACNA1H, CALB1, CALHM2, CALR3, CAPN9, CASP10, CATSPERG, CCBE1, CCDC122, CCDC170, CCDC85A, CD177, CD38, CD4, CD44, CDH13, CDK14, CELF4, CELF5, CFAP300, CFAP95, CGB1, CHAC1, CHFR, CHL1, CHMP4C, CHRM3, CHST2, CILP, CILP2, CLDN11, CLDN9, CLEC18B, CLIC2, CLSTN2, CMKLR2, CNRIP1, CNTN3, CNTNAP5, COL11A1, COL14A1, COL3A1, COL4A6, COL5A2, COLEC11, COLEC12, CPED1, CRABP2, CRB2, CREB5, CRIP3, CRIPTO, CRIPTO3, CRYAA, CRYGD, CUX2, CX3CL1, CXCL14, DCAF12L2, DCAF4L1, DDIT4, DEPP1, DHRS2, DISP3, DLEC1, DLG2, DLL1, DMRT1, DNAI1, DOC2B, DOK5, DPYD, DRC11, ECM2, EDNRA, EGFR, EHF, ELAPOR2, EMILIN2, EMX2, ENOX1, ENPP2, EOMES, EPHA7, EPHB1, EPHX2, ERBB2, ESPNL, ESR1, ETS1, ETV7, EYA2, EYS, FAM110C, FBXO17, FCGBP, FCGRT, FGF12, FGF9, FHIT, FLVCR2, FOLH1, FOXA2, FOXB1, FOXC2, FOXD4L1, FOXD4L4, FOXF1, FOXJ1, FRZB, FSIP2, FSTL4, FUT9, FZD8, GABRB1, GABRB2, GABRQ, GADL1, GALNT5, GARIN1B, GARIN5A, GATA5, GBX2, GFRA1, GJA1, GJB6, GLIS3, GLMP, GNG11, GPR143, GPR37, GPRC5A, GPRIN2, GSX1, GXYLT2, H1-2, H2AC19, HAND2, HDX, HECW2, HELT, HEY2, HFE, HGFAC, HLA-A, HLA-DQB1, HMSD, HOGA1, HOXB7, HOXC11, HOXD10, HOXD11, HPD, HRH2, HS3ST3B1, HSD17B3, HTR1B, HTRA3, ICAM2, IFITM2, IGF1, IGFBP5, IGFBP7, IKZF2, IL15RA, IL20RA, IL21R, IL22RA1, IRX6, ISLR2, ITGB8, ITIH4, JAKMIP1, JPH4, KANK4, KCNH5, KCNJ2, KCNK12, KCNK9, KCNN2, KCTD11, KDM4E, KDR, KIAA1210, KIF5A, KL, KLF4, KLHL14, KLHL35, LAMA2, LDLRAD4, LEFTY1, LEFTY2, LEPR, LMO1, LPL, LRFN5, LRP2, LSAMP, MACROD2, MAGEH1, MAPK10, MCTP1, MEIOB, MEOX1, MET, MGARP, MKRN3, MLC1, MLIP, MS4A2, MX1, MYBPC1, MYBPC2, MYH14, MYL3, NCF2, NCKAP5, NDP, NEGR1, NEK3, NEURL3, NFAM1, NIBAN1, NINJ2, NKAIN3, NKX2-5, NLRC5, NLRP2, NME5, NPR3, NPSR1, NR2E3, NR5A1, NRXN3, NUPR1, OAS2, OLFM1, OLFML2B, OLIG1, OLIG3, OVOL2, P2RY1, PAK5, PAK6, PARVA, PAX5, PCDH7, PCDH8, PCDHB12, PCDHGA9, PCSK1N, PCSK9, PDE11A, PDE4B, PDE6B, PDLIM3, PDZRN3, PFKFB2, PGR, PHETA2, PHOX2B, PIK3AP1, PKP3, PLA2G3, PLA2R1, PLAAT5, PLAT, PLCE1, PLEKHD1, PLIN4, PLVAP, PLXNB3, POF1B, POMC, POPDC1, POSTN, PPP1R3B, PPP1R3C, PPP1R3F, PRAME, PRKCQ, PRKG1, PRKN, PRODH, PROM1, PRPH, PRR15, PRRX1, PRSS8, PSMB8, PSMB9, PTGER1, PTGER3, PTPN6, PTPRN2, PWWP3B, PXDN, PYGM, QRFPR, RAB27B, RAB39B, RALYL, RAPGEF3, RASAL3, RASGEF1A, RBP1, RENBP, RGS14, RGS7, RHOD, RIMS2, RPH3A, RTL8B, RUNX2, RYR2, S100P, S1PR3, SALL4, SAMD12, SAMD9, SARDH, SCARA3, SCGB3A2, SCN2A, SCN7A, SCN9A, SDSL, SELENBP1, SEMA3C, SERPINA1, SERPINI1, SERTAD4, SETBP1, SGCG, SH3BP5, SH3GL2, SH3GL3, SHBG, SHROOM3, SIDT1, SIGLEC10, SIX2, SLC10A2, SLC12A1, SLC16A12, SLC16A14, SLC16A3, SLC16A7, SLC19A3, SLC22A31, SLC25A48, SLC2A5, SLC34A3, SLC7A14, SLC8A2, SLC9A6, SLCO1A2, SLCO4C1, SLFN12, SLITRK3, SMIM43, SNCAIP, SNCG, SP100, SP8, SPARC, SPARCL1, SPHK1, SPOCK2, SRPX2, SSC5D, ST6GALNAC3, ST8SIA4, ST8SIA6, STK31, STRA6, STXBP2, SULF1, SYK, SYT1, TAF7L, TAFA5, TAL1, TBX18, TCEAL2, TCEAL5, TCF24, TENM1, TEX19, TFAP2D, TFPI2, TGFA, THBS1, THBS2, THY1, TIAM1, TLX3, TMEM255A, TMEM47, TMEM92, TMT1A, TNFSF10, TNMD, TNNT1, TOX, TRHDE, TRIM17, TRIM54, TRIML2, TRMT9B, TRO, TRPM6, TSPAN6, TTLL2, TUNAR, TWIST2, UGT2A1, UNC13C, UNC5C, VAMP8, VCAM1, VIT, VSTM2L, WDR72, WNT7B, ZNF141, ZNF208, ZNF214, ZNF253, ZNF35, ZNF365, ZNF404, ZNF418, ZNF43, ZNF469, ZNF532, ZNF578, ZNF600, ZNF606, ZNF676, ZNF729, ZNF793, ZNF90, ZSCAN18, ZYG11A
Column: biolopen-12-059778-TableS3.xlsx-Table_S3-Table_S3_DEGs_from_Experiment_1_using_HISAT2_pipeline
Caption: Click here for additional data file

Genes (976): A4GALT, ABCB4, ABCC2, ABCG1, ABI3, ABLIM2, ACADL, ACKR3, ACSS3, ACTA2, ACTL8, ACTN2, ADA2, ADAM12, ADAM21, ADAM8, ADAMTS10, ADAMTS5, ADAMTS6, ADAMTS8, ADAMTSL2, ADAMTSL3, ADCY1, ADCYAP1, ADCYAP1R1, ADGRB1, ADGRG6, ADGRL3, AEBP1, AFF3, AHNAK2, AHR, AIRE, AKNAD1, AKR1C1, AKR1C2, AKR1C3, AKR1E2, ALDH1A1, ALDH1A2, ALDH3A1, ALX4, AMBN, AMPD3, AMZ1, ANGPTL2, ANK1, ANKFN1, ANKK1, ANKRD24, ANO3, ANO9, ANXA1, AP3B2, APCDD1, APLF, APLN, APOE, APOF, APOL4, ARC, AREG, ARHGAP22, ARHGAP23, ARHGAP29, ARHGAP36, ARHGEF15, ARHGEF28, ARHGEF5, ARHGEF6, ARID3C, ARID5B, ARL11, ARL15, ARSI, ARSL, ART3, ARTN, ARX, ASB5, ASCL1, ASIC2, ASTN1, ASTN2, ASXL3, ATCAY, ATP8A2, ATP8B1, ATP8B4, ATXN1, AVPR1A, AXL, B3GALT1, B3GAT1, B3GNT3, B4GALNT2, BACE2, BACH2, BCL2L14, BDNF, BEGAIN, BEND5, BEX2, BHLHE41, BLACAT1, BMP2, BMP3, BMP7, BNC1, BOK, BOLL, BRINP3, BRS3, BTBD17, BTN3A3, BTNL9, C10orf67, C14orf39, C19orf81, C1QTNF6, C1orf54, C2CD4A, C2CD4B, C3orf80, C5, C5AR1, CA12, CA7, CA8, CABP1, CACNA1B, CACNA1H, CACNG8, CADM1, CALB1, CALCR, CALCRL, CALHM1, CALHM2, CALR3, CAPN9, CARD16, CARD6, CASP10, CCBE1, CCDC122, CCDC146, CCDC170, CCDC33, CCDC85A, CD177, CD27, CD38, CD44, CD8B, CDH13, CDH15, CDH22, CDH23, CDK14, CELF4, CELF5, CEP15, CFAP300, CFAP47, CFAP95, CFHR3, CGB1, CGB2, CGREF1, CHAC1, CHFR, CHI3L2, CHL1, CHMP4C, CHN2, CHRM3, CHRNA4, CHRNA6, CHST1, CHST2, CILP2, CIMAP3, CLDN11, CLDN19, CLDN23, CLDN9, CLEC18B, CLEC2L, CLMP, CLSTN2, CMKLR2, CNKSR2, CNN1, CNR1, CNRIP1, CNTN1, CNTN3, CNTN6, CNTNAP5, COL11A1, COL14A1, COL1A2, COL3A1, COL4A2, COL4A6, COL5A1, COL5A2, COLEC11, COLEC12, CPED1, CPLX3, CRB2, CRIP3, CRIPTO, CRIPTO3, CSMD1, CSTA, CTCFL, CTSO, CUX2, CX3CL1, CXCL14, CXXC4, CYP4F22, CYS1, CYYR1, DAB2, DACT2, DAZL, DBX2, DCAF12L2, DCAF4L1, DCX, DDIT4, DDR2, DEF6, DEPP1, DHRS2, DIO2, DIRAS2, DIRAS3, DISP3, DLEC1, DLEU7, DLG2, DLK1, DLL1, DMRT1, DMRT2, DNAI1, DNAI7, DNAJC6, DNMT3L, DOC2B, DOCK2, DPEP1, DPYS, DRC11, DSEL, DTX1, DUSP10, DUSP6, DUSP8, EBF2, EBF4, ECEL1, ECHDC2, ECM2, EDN2, EDNRA, EFCC1, EFS, EGFR, EHF, ELAPOR2, ELFN2, EMILIN2, EMP1, EMX2, ENOX1, ENPP2, ENPP5, EOMES, EPAS1, EPCAM, EPHA3, EPHA7, EPHA8, EPHB1, EPHX2, ERAS, ERBB2, ESPNL, ESR1, ESX1, ETNPPL, ETS1, ETV7, EVX1, EYA1, EYA2, EYA4, EYS, F2, F3, FA2H, FAAH2, FABP3, FAM124B, FAM135B, FAM13C, FAM162B, FAM167A, FAM181B, FBXO17, FBXO27, FCGBP, FCGRT, FEV, FEZF1, FGF12, FGF4, FGF7, FGF9, FHIT, FLG, FLI1, FLVCR2, FMN1, FOLH1, FOLR3, FOS, FOSL2, FOXA2, FOXB1, FOXD4L4, FOXE3, FOXF1, FOXJ1, FOXO3B, FOXP2, FRMD4B, FRY, FRZB, FST, FSTL4, FUT9, FZD8, GABRB1, GABRB2, GABRD, GABRQ, GAD1, GADL1, GAL, GALNT5, GALNT6, GARIN1B, GASK1A, GATA5, GBX2, GCGR, GCNT4, GFRA1, GJA1, GJA5, GJB6, GJB7, GLIS3, GLMP, GOLGA8T, GPR37, GPR85, GPRC5A, GPRIN2, GRAMD1B, GRAMD1C, GRIA2, GRIA3, GRID1, GRIN1, GRIP1, GRIP2, GRM3, GSAP, GSDMD, GSTA3, GSTM2, GSTM3, GSX1, GUCY1A1, GUCY1A2, GXYLT2, HAND1, HAND2, HCK, HECW1, HECW2, HELT, HES5, HEY2, HFE, HKDC1, HLA-A, HLA-B, HLA-DQB1, HLA-F, HMSD, HMX1, HOPX, HOXB7, HOXC11, HOXC9, HOXD10, HOXD11, HOXD13, HPGD, HPSE, HPX, HRH2, HRH3, HS3ST3B1, HSD17B14, HSD17B3, HSPB7, HTR1B, HTRA1, HTRA3, IAH1, ICAM2, IDO1, IFI16, IFI35, IFITM2, IFITM3, IGF1, IGFBP5, IGFBP7, IGSF1, IKZF2, IL11, IL15, IL15RA, IL20RA, IL21R, IL22RA1, IL2RG, INHBA, INHBE, INSYN2A, IQCN, IRAK3, IRF8, IRX4, IRX6, ISLR2, ITGAL, ITGB8, ITIH4, ITLN2, JAKMIP3, KCNA1, KCNA2, KCNAB2, KCNC1, KCNC3, KCND2, KCND3, KCNH5, KCNH8, KCNJ12, KCNJ2, KCNK1, KCNK12, KCNK9, KCNMB2, KCNN2, KCNN3, KCNS1, KCTD11, KCTD8, KDR, KIAA1210, KIF5A, KL, KLF14, KLF4, KLHL41, KLRB1, KLRC4-KLRK1, KLRG2, KRT15, KRT17, KRT222, LAMA2, LARGE2, LDLRAD4, LEFTY1, LEFTY2, LEPR, LGI4, LINGO2, LMO1, LMO3, LMX1A, LOXL1, LRFN5, LRG1, LRP2, LRRC4B, LRRC66, LRRC7, LRRTM1, LSAMP, LTBR, LTK, LUZP2, LY75, LY96, MACROD2, MAGEH1, MAP2, MAPK10, MAPK15, MATK, MC5R, MCTP1, MEGF10, MEOX1, MEST, MET, METTL27, MFAP2, MGARP, MGAT5B, MGMT, MIA, MKRN3, MLC1, MLIP, MME, MOBP, MPDZ, MPPED1, MPZL2, MS4A2, MS4A3, MS4A6E, MTCL3, MTMR11, MUC20, MUC4, MVP, MX1, MYBPC1, MYH14, NALF1, NAV2, NAV3, NCAM1, NCF2, NCKAP5, NCMAP, NDP, NECAB2, NEFL, NEFM, NEGR1, NEK3, NEURL3, NEUROG2, NEXMIF, NFAM1, NFASC, NHSL2, NIBAN1, NID2, NKG7, NKX2-5, NLGN4X, NLRC5, NLRP12, NLRP2, NPHS1, NPR3, NPSR1, NPTXR, NQO1, NR2E3, NR3C2, NR5A1, NRP2, NRXN3, NSG1, NTN3, NTN4, NTRK1, NUPR1, NXPH1, OAS2, OCLN, OLFM1, OLFM3, OLFML2B, OLFML3, OLIG1, OLIG3, OLR1, OTOP3, OVOL2, P2RY1, PAK5, PAK6, PATL2, PAX2, PAX5, PCDH7, PCDH8, PCDHA11, PCDHB12, PCDHB2, PCDHB3, PCDHGA7, PCDHGA9, PCDHGB2, PCDHGB6, PCSK1N, PCSK9, PDCD1LG2, PDE11A, PDE3A, PDE4D, PDLIM3, PDZRN3, PFKFB2, PGBD5, PGCKA1, PGR, PHACTR3, PHF24, PHOSPHO1, PHOX2B, PID1, PIK3AP1, PKHD1, PKP2, PLA2G3, PLA2R1, PLAAT5, PLAC9, PLCD1, PLCE1, PLD5, PLEKHD1, PLIN4, PLIN5, PLPPR4, PLVAP, PMEL, POF1B, POM121L2, POMC, POSTN, PPARGC1A, PPP1R1C, PPP1R3B, PPP1R3C, PPP1R3F, PRDM16, PRICKLE2, PRKCQ, PRKG2, PRMT8, PRODH, PROM1, PROS1, PRPH, PRR15, PRRX1, PRSS33, PRSS57, PRSS8, PSMB8, PSMB9, PTCHD1, PTGER1, PTGER2, PTGS2, PTPN3, PTPN6, PTPRM, PTPRN2, PTPRO, PTPRR, PWWP3B, PXDN, PYGB, PYGM, QRFPR, RAB15, RAB27B, RAB36, RAB39B, RAB3C, RAD9B, RAET1L, RALYL, RANBP17, RAPGEF3, RARB, RASAL3, RASGEF1A, RASSF10, RAX, RBMS3, RBP1, RBP2, RCOR2, RENBP, RFTN2, RGL3, RGS14, RHBDL2, RHOD, RIMS2, RIPK4, RNF128, RNF43, RNLS, RP1, RPE65, RPH3A, RPP25, RRAD, RSPO3, RTL5, RTL8B, RTL9, RUBCNL, RUNX2, RYR2, S100A16, S100A6, S100P, S1PR3, SALL4, SAMD12, SAMD9, SARDH, SCARA3, SCARA5, SCGB2A1, SCGB3A2, SCML4, SCN2A, SCN2B, SCN4B, SCN7A, SDK2, SDSL, SELENBP1, SELENOP, SEMA3A, SEMA3C, SEMA4A, SEMA6D, SERPINB9, SERPINF1, SERPING1, SERPINI1, SERTAD4, SETBP1, SGCG, SGK1, SH2D1A, SH3GL2, SH3GL3, SH3RF2, SHISA8, SHROOM3, SIDT1, SIGLEC10, SIM2, SIX2, SLC10A2, SLC12A1, SLC13A3, SLC16A12, SLC16A14, SLC16A2, SLC16A3, SLC19A3, SLC1A6, SLC22A31, SLC24A4, SLC25A48, SLC2A3, SLC2A5, SLC34A3, SLC35F3, SLC44A3, SLC44A5, SLC4A4, SLC4A8, SLC5A12, SLC7A10, SLC7A8, SLC8A1, SLC8A2, SLC8A3, SLC9A6, SLCO1A2, SLCO1B3, SLCO2A1, SLCO4C1, SLIT3, SLITRK1, SLITRK3, SLITRK4, SMIM43, SNAP25, SNCAIP, SNCG, SNX19, SORCS2, SOX3, SOX6, SP100, SP140L, SP8, SPARC, SPARCL1, SPATA12, SPATA18, SPATA6L, SPHK1, SPINK1, SPOCK2, SPOCK3, SPP1, SPRY3, SPTB, SRPX2, SSC5D, SSX1, ST6GALNAC3, ST8SIA4, ST8SIA6, STAC, STARD13, STK31, STRA6, STS, STXBP2, SYK, SYT1, SYT2, SYT3, SYT6, SYT9, TAF7L, TAFA5, TAL1, TAPBPL, TBX18, TCEAL2, TCEAL5, TCEAL8, TCEAL9, TCF24, TCP11, TDO2, TEK, TENM1, TEX13B, TEX19, TFAP2D, TFPI2, TGFA, THBD, THBS2, THRB, THY1, TIAM1, TLE1, TLR1, TLX3, TMEM132E, TMEM139, TMEM255A, TMEM31, TMEM8B, TMEM92, TMT1A, TMTC1, TNFSF10, TNNI3, TNNT1, TOX, TP63, TPRG1, TRABD2B, TRANK1, TRDN, TRHDE, TRIM16, TRIM17, TRIM29, TRIM54, TRMT9B, TRO, TRPC3, TRPC4, TRPM6, TSPAN5, TTLL2, TTN, TUBB8, TULP2, TUNAR, TWIST2, TXNIP, UGT1A6, UNC13A, UNC13C, UNC5C, VAMP5, VAMP8, VCAM1, VCAN, VEPH1, VIM, VIT, VN1R1, VSNL1, VSTM2L, VWA1, WDR72, WIF1, WNT16, WNT7B, WWC3, XKR4, ZIC1, ZIC3, ZIK1, ZMAT1, ZNF141, ZNF208, ZNF214, ZNF257, ZNF264, ZNF347, ZNF365, ZNF404, ZNF418, ZNF423, ZNF43, ZNF469, ZNF471, ZNF486, ZNF544, ZNF578, ZNF606, ZNF667, ZNF676, ZNF729, ZNF737, ZNF793, ZNF804A, ZNF804B, ZNF90, ZSCAN18, ZXDB, ZYG11A
Column: biolopen-12-059778-TableS8.xlsx-Table_S8-Table_S8_DEGs_from_Combined_Experiment_using_HISAT2_pipeline
Caption: Click here for additional data file

Paper: PMC10695175 (part 2 of 2)
